Paper: PMC2975554
Source: Rummagene, which extracts columns of genes from supplementary tables. Genes are given as human symbols even where the study used another organism, and not in the table's order.

Column: v1.xml-Table_I-Name
Genes (15): KLF1 KLF10 KLF11 KLF12 KLF15 KLF16 KLF17 KLF2 KLF3 KLF4 KLF5 KLF6 KLF7 KLF8 KLF9
